Paper: PMC10638145
Gene lists read by software from the paper's tables and supplementary files (Rummagene). Names were converted to human gene symbols, whatever the organism studied; row order is not kept.

Column: 10719_2023_Article_10134.nxml--Glycosyltransferase_GT_Genes; 10719_2023_10134_MOESM3_ESM.docx-1-Glycosyltransferase_GT_Genes
Caption: the TCGA cohort, we screened for GT genes with missense mutations. A total of 1**2**  Glycosyltransferase Genes with Missense Mutations in Clinical Cohort For WGSA4GNTALG10ALG10BB3GALNT2DPY19L2GALNT6LFNGMGAT4CPARP12PARP14ST6GAL2ST8SIA1
Genes (12): PARP12, ST6GAL2, B3GALNT2, GALNT6, ALG10B, PARP14, LFNG, MGAT4C, ALG10, A4GNT, ST8SIA1, DPY19L2
